Paper: PMC10760534
Gene lists read by software from the paper's tables and supplementary files (Rummagene). Names were converted to human gene symbols, whatever the organism studied; row order is not kept.

Column: turkjmedsci-53-4-872.nxml--Unnamed_0
Caption: **Table 2**  Anova/Duncan test results (F and p values) of all studied genes (HEP-3B and AML-12)GEN IDSODCATHSP70P27P21HSP26CAS3CYC-CBAXBCL2P53
Genes (8): EFS, CAT, TP53, BCL2, SOD1, BAX, HSPA1A, IFI27
